Paper: PMC8842912
Gene lists read by software from the paper's tables and supplementary files (Rummagene). Names were converted to human gene symbols, whatever the organism studied; row order is not kept.

Column: 12967_2022_3282_MOESM1_ESM.docx-2-Gene_marker
Caption: and some validation cohorts. A schematic diagram of our workflow is presented in Fig. **1**  Additional file 1: Table S1. Basic demographic and clinical parameters characteristics of human liver tissue samples. Table S2. Hardy-Weinberg test for SNP loci of POR. Table S3. Correlation analysis between HPN and relate genes and markers of immune cells in TIMER
Genes (49): GATA3, LAG3, HLA-DQB1, ITGAM, HLA-DPA1, GZMB, HAVCR2, CTLA4, CD3D, IL13, CD163, MS4A4A, VSIG4, KIR2DL3, HLA-DRA, CCL2, PTGS2, STAT6, KIR2DL1, KIR2DS4, KIR3DL1, CD8A, ITGAX, IL21, STAT1, CD3E, CSF1R, CD86, CD8B, CD79A, PDCD1, CD68, KIR3DL2, BCL6, TBX21, CD19, KIR3DL3, HLA-DPB1, CEACAM8, NRP1, KIR2DL4, STAT5A, NOS2, IL10, STAT4, IRF5, CD1C, CD2, CCR7
